Paper: PMC8490982 (part 1 of 2)
Source: Rummagene, which extracts columns of genes from supplementary tables. Genes are given as human symbols even where the study used another organism, and not in the table's order.

Column: EMBR-22-e52823-s008.xlsx-BRD9_mCherry-GENE_NAMES
Caption: high confidence 145 proteins in close proximity to BRD9 under these non‐stimulated conditions (Dataset **EV3**)  Dataset EV3  Click here for additional data file
Genes (2387): MAP4 CCAR1 ARL6IP5 PRCC ILKAP ZNF460 POLE XPO7 PTGR1 RIC8A CFDP1 HNRNPF ZNF638 DCAF13 EIF4G1 CDK2 CYP24A1 SLC25A12 PQBP1 CUEDC2 EIF4A1 INTS7 OGT NIBAN2 DDX20 TXNL1 XRN1 GMPS VGLL4 TYMS RICTOR NR0B1 ALDH3A1 KRTCAP2 RPS3 SMARCA1 ELF2 SWAP70 BAZ1B TUBGCP2 NIPSNAP1 MCM2 CDIPT ZBTB12 EIF2AK2 KIF18A SSR3 PDHB SLC33A1 RPN2 ACACA SEC22B VPS26A PRPF19 ELOA RPAP3 G3BP1 CDK7 FOSB GALK1 CDC16 STRBP PSMD7 ABCF2 ARID1B SNCA PHF20L1 PFDN4 SP2 KMT2C NCOR1 COPS3 ATP5PB RPS2 NFIX RSRC2 BUD13 NEMF APEX2 PRSS1 PRXL2A USP15 PDS5A RPF2 UBA1 PRDX3 ABCC1 SRCAP NES CCT4 CFAP20 NOP14 TRIM25 PRKAB1 PYGB EHHADH YY1 IDH1 CIC PRP4K PSMA2 BCAS2 RPS11 MED1 GPATCH8 HNRNPL NOLC1 RPL36A SLC25A11 BRD4 ANKHD1 NUP50 TNPO3 ABR RPL23 COPG1 XPO5 MINK1 HNRNPD RPS6 NKRF RPF1 CLINT1 TCF12 TAF5L HSPE1 RAVER2 CHD7 MON2 SLC27A2 GTF3C4 ANKRD11 RPLP2 U2SURP JUP RNF111 PNPLA6 NUDT21 CTNND1 EIF4B DARS1 KAT7 LLPH DNAJA2 PCBP1 RPS4X SCFD2 GTF2E1 SND1 IFI16 SAMHD1 VAPA PCLAF MORC2 TSR1 ERGIC2 RDH11 SPTLC1 NCOA2 FOS QKI UBLCP1 SCYL2 EIF4G2 SRRM1 URGCP LUC7L2 KRT1 ARPC1B PLEC HBS1L H2AZ1 WASHC4 POLDIP3 DDX24 NR3C1 AHNAK2 RBM17 RPL6 ZBED5 SREK1 ZEB1 STK38 KPNA6 DHX36 ACOT9 IARS1 CTTN FOXP4 CBX1 FRG1 RPL23A MPV17 XTBD1 DNM1 POLK ANGEL2 GTF2F1 CDKN1B ESF1 PRKACB RNMT WDR70 RAPH1 SRM USP9X EYA3 ACOT7 ATP5MG NOP56 SPDL1 DIMT1 NMT1 ALDH1B1 DSP KANK1 SMARCD2 DRG2 RBM15B GTF2A1 MT-ND6 PTRH2 MLXIP SMG7 KIAA1217 HSPA4 PC NSD1 DNM2 RRM2 PARP1 ACAA1 EIF4A3 EXOSC6 ZHX3 EEF1A1 TRMT5 ELOVL5 ITSN1 NXF1 PAFAH1B2 H2AX NCOR2 RPSA ADRM1 RANGAP1 ARNT CPT1A MPST STT3B SART3 PABPC1 HSPA9 SMARCAD1 NOC2L NUP93 DNAJC12 RPS20 CABIN1 MTUS1 MED15 SLX4 STAT1 MAVS KRT80 RBBP6 ARHGAP12 PKP1 NUDT5 KDM3B RPS6KA3 ASPM PRKDC TP53BP1 PSMD8 MCM7 ELL2 EPC2 FASTKD2 RARS2 CEP170 MCM3 USP10 EHMT1 TAMM41 CBX4 SULT2B1 SETX RPRD1B ZNF280D NNMT PHB2 WDR5 AAK1 MRPS34 KIF22 ASF1B TARDBP SIPA1L3 CPNE3 FOXA1 PRAG1 MFAP1 CDK11B RPS10 CUL4A MAP7D2 HUWE1 PCNA CSNK1D PKN1 VBP1 MRE11 PDLIM1 DNAJA1 PRDM11 NAT1 PARK7 SMARCA2 ICE1 PTPMT1 GCN1 ERLIN1 LENG8 CWF19L1 HNRNPA1 KIN SF3B4 BRD7 RRP1B PTPN6 NUSAP1 CSTF2T CAV1 LIG3 UIMC1 PTPN12 MT-ND2 GRAMD1A H1-4 DNAJC13 TIMM29 PPA1 NOP2 OTUB1 TADA3 MTOR SF3A2 QRICH1 LONP1 MTA1 CWC22 VIM RPN1 NUDC TRNT1 CRNKL1 ERBIN GPS2 NUCKS1 RACK1 HEATR1 HM13 HNRNPH3 RPS8 SUMO1 HADHB PPIL4 GTF2F2 ARL2 DOCK5 MLH1 COMMD10 KPNA2 ISOC2 POLR3F AP2M1 POP4 TMEM256 CACTIN TRIM16 BAZ2B CTDNEP1 SPAG7 KIF16B HNRNPU GAR1 PBRM1 EIF3A CYBA SAR1A TAF6L ASH1L BPHL UBXN1 IQGAP1 MSTO1 FOXK2 SF3B2 KDELR2 NAMPT NME2 ERCC4 WAC UTP25 ZBTB33 DCLRE1A PPP4R3A IDH2 DHX15 PRPF4 MALL ERLIN2 TFG TAF10 EFHD2 RRP8 GIT1 PLOD2 EIF4H EIF3G COPG2 PRKACA NPM1 SAP18 HSPA1A ALDH1A1 DDX42 H1-0 BRD9 RPL26 DRG1 CNOT12 CCNT1 TAGLN2 UBN1 AGFG1 PIGU CENPT TRIM33 AP3D1 CAPZA2 ILF3 TMEM126A SHCBP1 PHRF1 ACTC1 SALL2 BYSL NT5C2 CSNK2A1 ARHGEF10 SLC33A2 SLC25A6 RIOX2 ZC3H14 ZNF746 CLTC NDUFA9 MRPS31 LPGAT1 MED23 OXSR1 ERCC2 CLP1 DUSP3 TAF9B KRT18 COPA PCGF6 KPNB1 MT-ND1 RPL32 AHR EPRS1 DDX50 CIAPIN1 EMD TLN1 NEK9 RBM26 AHCTF1 RPS13 SLC22A3 CYP2S1 RAN INTS1 SRRM2 GDI2 ATXN1L TTC9C CIRSR SLC25A32 ZNF609 NOP53 RPL37 KRT8 EDC3 PDS5B HSD17B11 EIF2S1 CRYBG3 ERCC6L RPL36 RPL7L1 KRT4 MYBBP1A RAB3GAP2 KHDC4 L3MBTL2 APOOL EME1 MASTL RAB18 CHD1L LYPLA2 MGST1 SPATS2L VPS33B SP9 PSMD4 MTHFD1 PHF3 RPL15 QTRT2 MKI67 WDR33 SPART INPPL1 RBM33 NQO1 SRSF11 TRMT1L SUCLA2 ARF4 CPSF7 PRMT3 ARHGAP11A RAD54B TPD52L1 HP1BP3 CLMN PPIA ALDH7A1 SUGP2 AGGF1 NEIL3 VMP1 ACIN1 DPM1 YTHDF3 EIF5 SETD2 NOM1 RNF213 SLC25A10 PBX1 DEPDC7 SUMO2 MBTD1 ENSA HHEX GCLC DDX52 ATP5F1B HAT1 FARSA SERBP1 MED27 DDX5 PHF21A ZNF618 NUP205 CPSF3 GALC DNAJC17 FASTKD4 POLD1 DDX21 OBI1 MGA ANXA1 TCEA1 DDX3X TBCB KTN1 MSH3 DHX29 TLE3 ZGRF1 DERL2 MTF1 ILK SELENOI SULT1A3 TTC27 AHNAK ARFGAP1 RPL39 H1-2 EAF1 HDAC6 AP1S1 NIPBL BRIP1 ZFYVE1 RPL7A UBN2 TCF25 AUNIP RPL26L1 RPL13A SRPRB CAPZA1 ICE2 KPNA1 TBX3 YWHAZ SLC25A3 CHMP4C ABTB3 JUNB LRIF1 TUBG1 ARPC3 CDC23 STT3A NSD2 DECR1 APOBEC3C CACUL1 PHAX ACACB IGF2BP2 BRCA2 PPM1G SCFD1 MTA2 ATP5PO AP2B1 MED14 RAB2A DMAP1 CTBP2 CCDC43 BEND3 TLCD1 TSFM EP400 ENO1 HACL2 ZNF512B ZMYM1 MRPS11 SNF8 ESS2 VASP BRCC3 PAPOLA LIG4 AP3M1 PPRC1 KIDINS220 SMCHD1 TNRC18 PELO SQOR CRIP2 KANSL3 BRD3 PARN PIAS4 TNFAIP2 ETV6 COMMD3 STAU2 MAP2K2 ATXN1 EIF3H PLD2 DONSON CBX3 CNN3 POLR2H AKAP8 MADD AHCY HSF1 SENP3 DARS2 SSB ALYREF FGD6 AP3S1 HSPH1 RRP7A TIMM50 PON2 DYNC1LI2 LRBA FLOT2 RNPC3 SCML2 PCYT1A TAF5 GSTK1 SEC61A1 FBL RPL8 DDX39A RPS27 EIF5A SLAIN2 UTP20 ETFA GTF2E2 POGK DHX37 ERCC3 GNAI3 S100PBP N4BP1 HSPD1 DHX8 SETD5 AATF GIGYF2 BCL9L YAP1 CYLD MMRN1 EPB41L1 PLK1 HRNR CHMP5 RTCB NDUFA13 POLR1G RPL22 JPT1 PPIL1 EIF2D HJURP G3BP2 HCFC1 RPL24 KANK2 PRKRA HSPA5 CTR9 MCM3AP PHC1 AKR1B10 RNPS1 PTGES3 NSA2 SHC1 CCDC102A MED26 VARS1 TRIP10 RING1 AP3B1 BAP1 CRTC3 ZNF512 HNRNPA3 PSMD2 MYO1E TLE1 NCBP2 ZBED6 TRIP12 PRKCA CDSN ELF1 TOP2B BRCA1 RECQL ATAD5 PACS1 HNF1A CCNH TSC1 DDX19A DNAJB6 AKR1B1 GTF2H1 CASP8AP2 RPL21 POP1 NCOA7 TAF2 TMT1B PPP1R10 RPL18 ZFHX3 RERE GLS SBNO1 INCENP PRPF40B ERICH1 KIF2A ZNF532 ELF3 BDP1 ATIC MLLT1 TRIM11 CEBPB GOLPH3 RPP38 ESCO2 MCM4 AGPS SURF6 NOL6 SOX9 MBD2 DDX1 DTX3L ALG8 AIFM2 SARNP TNPO1 PES1 XRCC1 SPTBN1 BHLHE40 MATR3 PARG MAPRE2 NUP155 L3MBTL3 CDC7 NELFA CBX2 PPP1R15B EML4 NUP107 KDELR1 SETD1B ZC3H13 KRT6C RFC1 RPS26 COPZ1 SUPT16H GMEB1 BACC1 CD2BP2 KIFBP EP300 OTUD4 KHDRBS1 MRPS9 RHPN2 SF3B3 DOLPP1 RPL12 TAF15 CDC27 WASHC2C GMEB2 APRT PHC2 CLIP2 PRPF3 DDX23 ASAP1 SMNDC1 APTX EEF2 RPS25 UBE3C GNAS PTBP1 EEF1D DNAJB1 CRCP RECQL5 SLC25A4 FHOD1 MVP PCF11 THRAP3 NOC3L NUP85 SYTL2 UACA TPR NUP160 RPTOR RSBN1 DHX38 TDRD7 PHF12 IKBKG NOL10 CCDC174 DSG1 PPIL2 TUBB2A BOP1 RPA2 POM121C SLC39A7 PSME3 UBR4 ATP2A2 LARP1 USO1 PSMD1 SF3A1 FOXK1 KMT2B TM9SF3 NCOA1 ARID1A CCT7 FIGNL1 IPO9 PPP2R2A HNRNPH1 JPT2 NSRP1 SMARCAL1 ICMT DOCK7 CORO1C CDC37 SYNJ2 UGDH PIK3C2A DSG2 BRF1 FTSJ3 ZHX2 MAGT1 RPL10 BUB3 MTREX ORC2 S100A11 SON EDC4 DPF2 AKR1C2 SNRPF PRR12 CCT2 SMARCB1 RABL6 HNRNPK SMARCC2 SCRIB SDE2 FAM50A ANKRD28 AOC3 CDC73 RREB1 SHANK2 RPS9 RTN4 IDH3G ATP5F1C PSIP1 KDM1B GATAD2B NIPA1 DYNC1H1 ITCH FH CTTNBP2NL ZNF777 GNA11 EEF1G GSE1 AHSA1 CCT8 NACC1 PTDSS1 DDX41 KANSL1 RPS6KA5 ZNF644 SEPHS1 HEXIM1 CBX8 RAB1B GNA13 RBM23 ZNF687 CYFIP1 NRGN TASOR NGDN UPF1 AUP1 MBD4 RBBP7 SCAF8 MNAT1 RPL14 CREB1 GPATCH1 PNN DNAJC9 NOL4L MSL1 RB1 PSMC5 SREK1IP1 NBN TRIM4 GART KDM5A JADE1 IARS2 RSBN1L TWF2 SH2D4A THOC2 CTSB TXNDC9 LXN RAD51C MAP2 WASL RAB13 RPL7 MED17 LDAH MCM9 TMED10 SLC1A5 PPIG RAB11FIP5 MPHOSPH10 TMPO GLO1 EMC3 RHOG VAC14 TBL1XR1 ATPAF2 BCAS1 NVL FN1 RBM47 SSR4 PKM GSN EPC1 THUMPD1 ARHGAP35 RAVER1 SLTM ATF7IP ZNF106 SPCS3 SNTB2 MTPAP TBCE SNX2 UQCRC1 AP2S1 PMS1 DPYSL2 RBM39 ABCC2 NR2C2 UBTF PUS1 HMGXB4 MED8 SAFB PIH1D1 NSUN5 ZNF148 ZMYM4 STRN4 ELMO2 SMARCA5 SENP6 CSDE1 RAB6A VPS26C ARPC5 RPL35 HDGFL2 SNX12 CHAMP1 CCNL2 TUBB SNX6 GTF3C5 INA HSP90AB1 ZBTB7A PRDX5 PFDN6 CDC5L SNRPE TSPYL1 ACADVL VDAC2 RBM27 GNL2 SETD1A PRPF18 NUP98 PICALM KRT19 BRIX1 RMP64 CUTC EPHX1 SRPRA H2BC11 TDRP NUMA1 EXOC7 NAT10 ATN1 KPNA3 TGIF1 SLX9 TCEAL3 TOP2A CPLX2 TCF7L2 WDHD1 PDCD6IP BABAM2 TUBB4B ALDH3A2 KIAA1143 TAF7 RFX7 MAP7D1 PHF2 ZBTB9 PIAS1 RAP1GAP2 CSNK1A1 ZNF207 TKT RFX5 DNTTIP2 RRAS2 USP11 PCGF1 ATP5MF LRWD1 LRPPRC TMEM165 NEDD8 PLEKHH2 HSP90B1 SNRPD2 NFIB FOSL2 NAB2 SERPINB1 TMEM263 MAGED2 PRORP SPTY2D1 PPP1R8 TAF6 PPP6R3 CAT FDXR PSMD12 DDX6 SMC4 LASP1 MYO5A POLD2 PSMD5 SLC16A1 IPO5 MEMO1 RAB1A RACGAP1 TCEAL4 ATP6V1C1 ASH2L ZFC3H1 KDM6A L2HGDH FDPS WDR12 MIDEAS CHD9 URB1 SNX17 TOMM40 SYNM NCOA3 GPATCH11 PRPF31 AFF1 SNU13 TP53RK RPL27 FAM120C PTBP3 RBBP9 NKAP ZNF629 SYNRG FASN RTF2 HACD3 OCRL SURF4 YLPM1 NUP62 RBMX UBE2D3 PCBP2 USP36 EHD2 RBM25 CASZ1 H2AC20 CSNK2A2 TUBA4A KRT9 CS NSFL1C MAP2K1 AIMP1 SMARCD1 TBK1 STIP1 SUPT6H PSMC3 SCAF1 AHDC1 RBM41 FAM107B MRPS2 PFDN5 NRIP1 SESTD1 TSHZ3 SDR39U1 EMC1 RHOC LYPLAL1 NOSIP GMPPA WBP11 HTATSF1 CNIH4 ACSL3 PIR CHERP CHD1 ZMYM3 NSD3 PRPF6 NASP INTS11 SUPT20HL2 PEPD SUPT7L MRTFA XRCC6 NAF1 ZCCHC8 EPHA2 CUL4B RIF1 NSDHL RSRC1 U2AF2 NDUFS7 RPL31 HNRNPUL1 RPS18 DTYMK PAFAH1B3 DSTN UTP18 ORMDL2 PPME1 ATF2 RBM6 VIRMA PHF8 SART1 RPL13 PFKM MRPL47 MLLT3 ARFGEF1 AAAS PIGK ZNF362 CNN2 RRBP1 KIF5B KIF4A EIF5B STIM1 TACC2 RETSAT SLU7 RBM15 MT-CO2 COPB1 ANAPC7 CHAF1B DKC1 KDM1A ZNF503 FKBP15 ZBTB21 ARL15 NUAK2 DSN1 SIN3B SLC75A1 MEF2D SUPT3H STAT3 ECHDC1 IPO4 BMI1 MAP4K5 PPIE PARP4 DHX57 ARID2 RAI1 DDOST HMGB3 PHGDH CDKN2AIP SCAMP3 ARGLU1 ABCB7 SF3B5 MYH9 PTMA WAPL MTA3 CIZ1 FAR1 NR2C1 SPTAN1 SLC4A7 RPRD2 ELL CRYZ HNRNPA0 RBM10 EFL1 ISG20L2 NKTR DYNLL1 TRRAP MNX1 RAB11A PGK1 ZNF318 SUGP1 S100A8 CARMIL1 DNAJA3 POLR2A TADA1 BUB1B ERH PPDPF MISP TBL1X C1QBP EIF4E2 HDLBP WIZ POLR1A HSDL2 SNRPB NCOA6 MPND SPATA2 YTHDC2 BCLAF1 SYNCRIP SPEN IMMT MYO6 MAPRE1 NFAT5 ARL1 XRCC5 PCID2 FLII DNAAF2 ARF3 TFDP2 PPP4R3B KRT6A EIF2S3 SLC25A20 SUCLG1 ANXA2 SEC24C LUZP1 MAIP1 HDGF HDAC3 CRTC2 TOP1 PCCB VCP TXNRD1 SNRPA1 CHMP2B TRIM47 TASOR2 ATRX CTBP1 KIF23 INTS10 RAB5B DIS3 DCD CDK1 ADAR MOCS2 NAA15 ADNP RPL11 ZNF281 ZNF792 CRIP1 TUBA1B NCLN EXO1 MYBL2 NOC4L INTS4 PFKP PSMD3 PBLD MED6 SRP68 PDLIM5 PSMD14 RPL27A SMTN POLD3 KNOP1 MYO1C TEAD1 ZNF384 DHX16 GANAB AKT2 PFN1 HIGD1A FLNB RAB34 ARL6IP4 AFTPH SF3B1 PSMA4 NMD3 HPGD GTF3C2 FNBP4 ARPC4 EDF1 THEM6 ERAP1 PYGO2 SLC35B2 ZBED4 EEF1E1 POLR2B ASXL2 NOP10 ACAT1 PNKP RPS17 SNW1 IK HSD17B4 RASA1 SRP72 GTF3A ZC3H18 ABCF1 MYO1B RHEB KRI1 TMSB4X RPS27L UBA2 MCM10 TRAM1 CDK5 CALD1 STOML2 PDCD11 SFXN1 PPP1CB SEC11A FEN1 CCDC88A HNRNPA2B1 ESYT1 CEBPZ BCCIP UQCRC2 INTS3 CMAS AARS1 BLM TAF3 POLR1E RARS1 MLH3 PSME3IP1 RPA3 KIF18B PAF1 CAPN1 BLTP2 YY1AP1 INTS12 EIF4E TLK2 FANCM CCT3 TTI1 TUBB4A CAMSAP2 KNL1 ZBED1 KMT2A CSTF2 MSH6 MBD3 GNL3L MECP2 DYNC1LI1 TRMT6 CSRP1 PAXBP1 MAGED1 RNF121 XRN2 NDUFS8 E2F6 PGD NACA EHBP1 RNF20 TMSB10 EIF3F MCM5 RNF169 ANKRD17 NTPCR HPS5 MRPL19 YIPF5 RCOR3 SAP130 DECR2 CDCA2 EMSY SLC4A1AP CAST CCT5 TMOD3 EBNA1BP2 RPL34 MPDU1 PPP1CC EIF3C PHB1 SERPINH1 GTPBP4 XAB2 USP7 GATAD1 USP27X EGLN1 ARPIN PDCD5 NARS2 POGZ TRIM28 XIAP MMS19 KIF20B MYOF SEC23A LMO7 MGST3 CCNT2 ITPA MSH2 RPL10A MORC4 SLC67A1 NOL8 PPWD1 MAMLD1 ZNHIT6 XPC STAMBPL1 PRDM2 H1-3 S100A6 RPS7 RXRA GFUS NONO ANAPC5 ERCC5 NAB1 POLR3C KIF13B DHX30 MYO15B IMPA1 RPS15 LDHA PDHA1 C1orf35 DOCK10 PAPSS1 PSMC1 CHORDC1 NOP58 TEX10 BCOR RNF40 IGBP1 ZBTB41 KDM2B PSMC4 UBE2N KRT14 PAICS ESRRA GSK3A PLS1 CAPZB ABCE1 CAPNS1 SLC7A5 API5 CACYBP PSMC2 INTS6 LAS1L HLTF NUCLEOLIN EXOSC9 RRP15 FAU TUBA1A KDM3A HMG20A TGFBI YARS1 MRNIP SNX1 NELFE LIMCH1 ATAD3A PFKFB3 ATP1A1 VPS13C SLC25A13 WDR3 INTS9 CWF19L2 TCF20 TMX2 PRIM2 ANAPC1 PLIN3 PCBD1 CETN2 CTSL RAD50 AP2A1 CC2D1A HSPA8 TSPO MPRIP ACP1 GLYR1 GFPT1 COTL1 IRF2BP2 SOAT1 JUND QSER1 TFAP4 MCU SUB1 G6PD WDR37 DERL1 SFPQ KLF10 ELAC2 HIRA HADHA NFIL3 MTCH1 RAB14 EZR SEC16A SMG9 CPSF2 TRERF1 KAT14 PGAM5 PARD3 LDHB ELAVL1 SF3B6 CNOT11 AQR BLVRA MYO1D ZNF827 GON4L FLOT1 HSPB1 IST1 JADE3 TENT4B CHD2 GSTP1 SNRNP70 HMGB1 KRT2 LARP7 HNRNPUL2 SETDB1 SLF2 DPY30 YIF1A PRPSAP2 TMEM11 SRFBP1 AFF4 RPL18A FUS ANLN ZC3HAV1 RBMX2 GLRX3 ACSF3 FLYWCH2 DDX31 CLU KMT2D RNF113A WDR76 EEF1A2 LSM12 PML DDB1 MRPS21 ZNF268 ALG1 GATAD2A STAG1 RAD18 ZNF592 AMZ2 TMEM33 SPATS2 ZC3HC1 ZNF136 TOPBP1 ZRANB2 MYO19 P4HB CENPF MICAL3 RAD23B WDR18 S100A4 EHD1 RRP1 CLPTM1L IFIT5 CHEK1 PRPF40A PUF60 CDK13 RO60 POLA1 CPSF6 EXOSC2 DHX9 ATP2B1 CAND1 NUP153 MCRS1 TUBB6 UTP3 PRC1 ZNF195 ALDH18A1 EXOSC10 BPTF RCOR1 FAM120B SLC16A7 MED12 LPCAT3 TCEAL1 ADCY7 LUC7L3 PDXDC1 MAT2A TTK UNG ZNF8 SMARCE1 AGFG2 DDX55 STXBP2 HSP90AA1 AKAP13 ALKBH5 PCIF1 TSEN34 KMT2E NUBP2 MCM8 PAXIP1 PRKAG1 KRT16 PSMA7 TUFM SKIC2 ACADSB TRAP1 SLC35F6 NPEPPS FOXA2 PAK2 RP9 DDX18 CD2AP TAF1 KIFC1 PABPN1 RPS16 RAB10 SLC25A5 GTF3C1 KRT6B LMCD1 TFIP11 MYO18A S100A10 ATP5F1A TIMELESS CEP135 RPS5 RPL4 NOL9 CWC27 PFDN1 RRP12 YWHAB RBL1 PSMD11 IWS1 POF1B POLR2C NCBP3 ZBTB10 ECT2 LIN54 CREBBP RBM12 ETV3 BOD1L1 INO80 EIF3D ARHGEF1 JMJD1C MYL6 MICOS13 BRD2 MT-CO3 SFSWAP SUDS3 PTOV1 SAP30BP RAD51AP1 CFL1 TAF4 PFKL EFTUD2 WRN BAZ1A UTP14A TAF9 NDUFA10 CLASRP DDX10 PUS7 DNM1L DHRS7B SMARCC1 BAG2 TMTC3 AP1G1 NFATC2IP ZNF24 WDR83 AGPAT5 PDCD6 NUP88 HSD17B12 IDH3B RCC2 MACROH2A1 NFRKB COIL NOL7 ZFYVE16 NEDD4 IPO7 ZC3H4 WASHC5 TJP1 BMS1 WASHC2A CSE1L UCHL1 TFDP1 UNC45A PTCD3 PPP1R2 LMNA MRPL3 MAP2K3 PPIH CAMK2D SIN3A RPL28 IRF2BP1 PFN2 ORC3 DIDO1 NCKAP1 HNRNPC PHC3 ZNF622 CLSPN DDX27 PFDN2 ANXA7 RPS24 PHF23 SCAF11 PINX1 KIFC3 CLPTM1 HMBS ACTL6A DDX56 MAP2K4 SDHA MAP1B DPCD LRRC42 USP42 ZC3H11A CPNE1 ZYX MCM6 PHF14 CAVIN1 ACLY RBBP8 CDS2 DDX17 ARF6 SET CHD8 HDAC2 LBR SGO2 PCCA SPNS1 PCK2 TWF1 CHD4 AASDHPPT SNRPD1 DDX54 CLN6 FOXP1 TCERG1 ARCN1 ACTB ZZZ3 MAML1 BTF3 LARP4 EIF3E SNRPD3 NUP214 MRPS7 E2F8 GRB14 BBX DNTTIP1 CORO7 TANK COASY SNRNP200 PLD3 TALDO1 GAK KHSRP PHF10 EXOC4 WRNIP1 PSMC6 ANXA4 EIF3M HCFC2 GAPDH ABCC3 SP100 SPR FOSL1 CDCA8 MLF2 CPSF4 LYSMD2 RBM14 STOM FLNA KDM5C HDAC1 CCT6A AURKB PATL1 FANCI BICC1 NFIA SLC25A1 YWHAQ EIF2S2 CUX1 GPATCH4 PRRC2C SSRP1 FAM120A TBL2 FOXM1 MAP7D3 CHMP4B ATAD2 WWTR1 AP4S1 RAB27B CSNK2B ZNF280C AHCYL1 ERCC6 CWC25 CHD6 MPHOSPH8 NACC2 BCORL1 PXN TPD52 FLG2 KLF5 PRPF8 RBBP5 ACTN4 RPS15A ZNF770 ATXN7 CAD TNK1 CDK9 VPS52 RAB5C GTF3C3 INF2 MEPCE TRAPPC5 ZFP1 INTS13 KRT78 PGM2L1 BLVRB SLC3A2 ARAF SF1 ZWINT GNL3 HELLS POLR1B GPI MRPL16 RPA1 RNF2 PRKAA1 GZF1 PRDX1 HARS1 MRPS17 NPM3 WDR36 CENPC ZNF217 SCCPDH ALG5 FIP1L1 SUPT20H RPL19 HTT LIN9 ABCD3 TOX4 NUFIP2 NSF COPE TUBB3 WIPI1 TMEM97 TIMM23 KRT7 ETFB ARID4B ELP4 ZFR THAP4 SPAG9 RDH10 STAU1 PAPOLG ALDH1A3 FUBP1 LOC102724594 SH3PXD2B CTPS1 BTAF1 ARB2A PAK4 NUP133 RPS23 BUD31 SFXN3 PLA2G4A REXO1 YTHDC1 MORF4L1 AKR1C3 PPP6C IGF2BP1 TKFC GTF2H4 TNRC6A XPOT ZMYM2 TSEN54 RPS27A ZMAT2 AFDN MAX XPO1 GCLM DHFR EIF2B4 SRP54 VPS45 CEP350 UEVLD CCDC82 GSPT2 RSL1D1 KIRREL2 CNDP2 RPL5 GTF2I DBNL POLA2 GSPT1 ELOVL1 SLC16A3 SYMPK TPX2 RAB32 NSUN2 PRDX6 CPSF1 SCD TK1 PCNP NRDE2 DVL3 GPALPP1 TGM2 ZBTB4 ZNF516 PYGL TCP1 HNRNPM YEATS2 SYF2 ATL3 MCCC2 DDX46 KRT17 IPO8 KRT10 FAF2 SMARCD3 CASP9 APBB1 ZBTB11 SUPT5H PIGT TMEM147 FXR1 TOMM22 RRS1 RPS3A CDK12 TDP2 ZC3H6 ALDH2 ATF7 VPS37A PPP4C FADS2 NAA10 GABPA RANBP2 CHD3 SHTN1 RCC1 TMCO1 DDHD1 SAFB2 USP34 EIF3L BANF1 MBOAT7 KRT86 PSMD13 ANXA5 DHCR7 WDR55 HPF1 CCAR2 RPP30 FARSB ENAH PDAP1 LARS1 RPL3 PNISR ZMYND8 EHMT2 ZCCHC17 CLPX MRPS5 HNF1B HSPA2 FAM135A YARS2 TRMT61A CSK RBM4 RBBP4 AKR1C1 RPL17 EIF3B SIRT1 VEZF1 YTHDF1 NFIC RAB5A VKORC1L1 ORC4 TXN AKAP17A DHRSX PAPSS2 ETF1 NPAT MED19 DDB2 TIPRL ILF2 RPL29 RPS12 RPL35A ARF5 PSMD6 PRPS1 RPL38 SPCS2 HMCES ASCC3 RBM19 LEO1 ING3 CDCA5 HSD17B10 PPP4R2 TRIM24 RANBP3 RBM22 ZFP91 ATP13A1 UBR5 VPS35 YBX1 UBAP2L TLK1 KRT5 EIF4A2 RBM28 TCOF1 MRPS35 RBM34 GTSE1 ATL1 RTF1 LIG1 SYTL4 JUN KCNAB3 PMVK PSPC1 AP2A2 ESYT2 GPKOW RPS14 SLC2A1 TOR1AIP1 DCAF5 FHL2 SQSTM1 PKP2 MCCC1 VDAC3 USP5 RBM5 RUVBL1 PGLS SRRT AR AIMP2 GIT2 TNS3 RPLP0 COX20 ZC3H15 TECR CBR1 CMTR1 CNOT1
